Gene lists read by software from the paper's tables and supplementary files (Rummagene). Names were converted to human gene symbols, whatever the organism studied; row order is not kept.

Genes (129): ABHD16B, ADCY2, AFF3, AK8, ANAPC4, ANKK1, ARAP3, ARB2A, ARFGEF2, ARMH3, ATP2A1, AUTS2, BCHE, BCL11A, BRINP3, BTBD3, CACNA1I, CACNA2D3, CADM2, CADPS, CALML6, CAMKV, CCDC92, CDH4, CELF4, CEP57, COX6A1, CPNE8, CRB2, CSH2, CTBP2, DAG1, DENND1A, DMRTA1, DNMT3B, DOCK3, DPYD, EDEM3, ELAVL2, EMP1, EPN2, EXOC4, FARP1, FBXL17, FHIP1A, FHIT, FKBP1B, FOXP1, FREM1, GATAD2A, GLCCI1, GLRX2, H2BC5, HELZ, HIVEP2, HMGA2, HNF4G, HTR1A, HTR1F, HTR4, ILF3, IPO8, KCNJ3, LINGO1, LRFN2, LRPPRC, MCHR2, MED27, MEF2C, MFSD6, MLLT10, MLN, MMS22L, MNT, MTA3, NGEF, NIPSNAP1, NRXN1, NSUN3, NTM, ONECUT1, PACS1, PCCA, PCDH15, PCDH17, PDSS2, POU3F3, PPP1R3A, PPP3R1, PRIMA1, PRSS53, PTCH1, RASGEF1B, RBL2, RGS12, RIT2, RMC1, RSBN1, RWDD3, SEMA6D, SGIP1, SLC39A8, SLC4A10, SLC4A3, SLITRK6, SMARCA2, SOX11, SOX5, SPMIP2, ST3GAL3, ST6GAL2, SUOX, TANK, TENM2, TESC, TET2, TEX36, TLR4, TPM3, TRAM1L1, TRANK1, TSNARE1, TTLL11, WWC1, XKR6, ZBTB16, ZBTB20, ZNF608, ZNF804A
Column: DataSheet2.xlsx-Supplementary_table_1-Unnamed_33
Caption: Click here for additional data file

Paper: PMC8651878
